Paper: PMC12065876
Gene lists read by software from the paper's tables and supplementary files (Rummagene). Names were converted to human gene symbols, whatever the organism studied; row order is not kept.

Column: 41598_2025_Article_91968.nxml-Table_2-Target
Genes (28): BCL2 CCR7 CYLD FBXW7 FGF1 GNGT1 GZMB HDAC2 HDAC6 IDH2 IKBKG IL2RA IL2RB JAK1 MAPT NRAS OSM PAX8 PIK3CA PLAU PPP3CA PRKAR2A PRKCG RXRG SMAD2 SOS1 SYK TSLP

Column: 41598_2025_Article_91968.nxml-Table_4-Protein_target
Genes (9): DNMT3A ERBB2 HDAC2 IL2RA IL2RB JAK1 NRAS SMAD2 SOS1

Column: 41598_2025_91968_MOESM1_ESM.docx-1-Generic_Name
Genes (52): BCL2 BCL2A1 CACNA1D CCR7 CDC25B COL5A2 CYLD DDB2 EIF4EBP1 ETS2 FBXW7 FGF1 FLNC FOSL1 GNGT1 GZMB HDAC2 HDAC6 HELLS IDH2 IKBKG IL2RA IL2RB ITGA3 JAK1 LFNG MAP3K13 MAP3K5 MAPK8IP2 MAPT MNAT1 NBN NOS3 NR4A3 NRAS OSM PAX3 PAX8 PIK3CA PLAU PPP3CA PRKAR2A PRKCG RXRG SMAD2 SOS1 SPOP SYK TCF7L1 TNF TNFRSF10A TSLP

Column: 41598_2025_91968_MOESM1_ESM.docx-2-Generic_Name
Genes (16): APC BAX BDNF CDKN2A DNMT3A ERBB2 ETS2 GNA11 IGF1 IRAK2 PLCG2 POLB RAF1 THEM4 TTK XPA

Column: 41598_2025_91968_MOESM1_ESM.docx-3-Generic_Name
Genes (7): AR CBL EYA1 FOS HSPA1A MMP9 PRKAR2A

Column: 41598_2025_91968_MOESM1_ESM.docx-4-Gene
Genes (10): APC ETS2 GNA11 IGF1 IRAK2 PLCG2 POLB RAF1 THEM4 XPA

Column: 41598_2025_91968_MOESM1_ESM.docx-6-Genes; 41598_2025_91968_MOESM1_ESM.docx-7-Genes; 41598_2025_91968_MOESM1_ESM.docx-8-Genes; 41598_2025_91968_MOESM1_ESM.docx-9-Genes
Genes (14): APC BDNF DNMT3A ERBB2 ETS2 GNA11 IGF1 IRAK2 PLCG2 POLB RAF1 THEM4 TTK XPA
